Paper: PMC8800603
Gene lists read by software from the paper's tables and supplementary files (Rummagene). Names were converted to human gene symbols, whatever the organism studied; row order is not kept.

Column: 1098892.f1.docx-0-Gene
Caption: Figure S1: α diversity (Shannon index) of the gene, genus, KEGG orthologs (KO), and eggNOG (OG) functions. Figure S2: comparison of abundance of Bacteroidetes in high-fat and low-fat pigs. Supplementary Table S1-S2: sequences of the primers used in this study  Click here for additional data file
Genes (6): FABP4, FAS, GAPDH, LPL, MLXIPL, SREBF1
